Paper: PMC10767744
Source: Rummagene, which extracts columns of genes from supplementary tables. Genes are given as human symbols even where the study used another organism, and not in the table's order.

Column: js3c00327.nxml--carbon_atom
Caption: for VANA-1, VANB-1, VAN-1, VAN-4, and VAN-8 relative to the VPDB are shown in **Table 1**  Bulk and Site-Specific δ13C Values in Five Vanillin Samples as Measured by 13C-qNMR and GC-IRMS (with the Associated 95% confidence Intervals, Uncertainty Coefficient k = 2, All Values in ‰)bulkC1C2C3C4C5C6C7C8 (NMR)C8 (IRMS)
Genes (6): C2, C3, C4A, C5, C6, C7
